Paper: PMC13732936 (part 1 of 2)
Source: Rummagene, which extracts columns of genes from supplementary tables. Genes are given as human symbols even where the study used another organism, and not in the table's order.

Column: 12902_2026_2466_MOESM3_ESM.xlsx-TF-mRNA-Supplementary_Table_28_network
Genes (15): ZNF24, SAP30, KDM5B, ZEB1, RARA, ZNF324, PHF8, NR2C2, PRDM10, ZNF423, ID1, ZBTB33, BCL6, ZNF589, TRIM22

Column: 12902_2026_2466_MOESM4_ESM.xlsx-pink-modgene-Unnamed_1
Genes (589): ABCA7, TFDP2, BNIP3L, PDCL3, NOC3L, FTSJ3, ING4, SLC35B4, DUSP5, LAS1L, NOP2, DDX10, WDR1, NOL10, EIF3B, WDR3, SET, KLF10, ARHGAP22, RPIA, TSR1, HAGH, MCM6, AHR, NR2C2AP, SH3GLB2, PSMB2, NUP205, DHODH, SNRPD1, VPS51, AMT, PPAT, SSRP1, EXOSC5, LUZP1, POLR1C, MYO9B, PPRC1, TRIM28, RSL1D1, METAP1D, TCEA2, WDR74, BYSL, GMEB1, SLC2A6, TMEM225, ISG20L2, DEK, GRWD1, PPFIBP1, AIFM2, NOM1, DDX27, TMEM100, SSB, TAF12, TMEM43, BCCIP, IMPDH2, TEX14, FER1L5, NUP88, EPHA2, ZFP69B, WDR77, GARNL3, RBM14, RINT1, EXO5, TTC27, BRMS1, METAP2, NOL11, TMEM154, WDR4, WDR75, TTPAL, REP15, GART, NOC2L, ALYREF, MAK16, FTSJ1, XPO5, NUDCD1, BMS1, C8A, SEMA3C, NOP14, ISY1, SNRPF, TUBB4B, GTPBP4, DAPK2, GUF1, PFN1, POLR1E, CCDC24, SLC35D4, ZNF480, INO80, POLR3H, NOL9, TAF4B, GLI2, PCK1, ZNF354A, MYADM, PSMD4, POP1, BAP1, ACTB, IPO7, ZDHHC9, PSMD7, TCF21, HNRNPAB, GNL2, KIAA1586, ITGA2, KLHDC2, PDIA4, CORO1C, EIF2S1, SARAF, RUVBL1, EXOSC2, NLE1, RRP1B, FLNA, WBP2NL, ARHGDIA, SLC5A6, HSPD1, PHB1, RPF2, NOP16, UTP18, PABPC4, BRIX1, DNAJB11, RAB26, DIAPH1, GSPT1, RBM28, RFC2, BUD13, PRRG2, BOP1, MYD88, CDCA4, EXOSC8, CASQ2, KAT2A, PGA3, TXNRD1, SLC30A9, DCUN1D5, GLRA1, MCM3, CSTF2, TMEM42, NUDT14, DHX33, ENO1, PES1, PEA15, OGFOD1, EIF3D, KLHL24, PSMD1, PSMC3, TUBB6, HAUS2, MLXIPL, TRAM2, TRMT6, PITRM1, TBL3, ACBD4, RASSF2, ANKRA2, HBEGF, PCED1A, POLD2, PAICS, RWDD2A, CCDC28A, CD52, RCL1, TNFRSF9, GRPEL1, NIPAL1, EIF4G1, ABCC6, FJX1, EIF5B, ABCF2, DPH2, LYAR, CLTB, RRP15, ZNF185, PAK1IP1, TIMM21, SMTN, OR1E2, DRAP1, IL36B, TMEM81, MTRR, C12orf76, RASAL2, DNTTIP2, EIF3G, PA2G4, DDX18, EBNA1BP2, PMM1, NOLC1, UTP20, TFAP4, CTBS, PPM1F, EFTUD2, NAT10, MSN, SWAP70, JAG1, CD68, MYBBP1A, CTPS1, NABP1, TCOF1, SMYD5, LAMC2, NANS, PWP2, ZNHIT6, BET1, URM1, RANBP1, SENP3, PDE10A, MYC, CATSPER3, AATF, TUFT1, RUVBL2, NSUN2, TYW1B, FCGRT, NOL12, GLIPR1, TDP1, ACTN4, EHD1, XYLB, UTP6, RPUSD4, MMP11, EIF5, WDR43, NTMT1, MYH9, CMSS1, GIMAP1, ATIC, PDK1, CRABP2, ID3, PDCD11, NUP50, LAMB3, XPO6, TMEM216, NCLN, WDR36, RCC1, COA5, DTX3L, RRP9, LSG1, GTF2F2, RRAGB, ZMAT5, PNPT1, SLC7A6, GABPB1, SLC7A11, ZPR1, SLC35A4, SH3PXD2B, NEK2, MAGOH, TM4SF18, SNRNP200, IPO4, CIDEB, PVR, BCS1L, AEN, RBM19, SLC2A11, DPP9, SMS, ACSL6, SLC43A3, SLC41A1, S100A16, PDSS1, DRAM2, PUS3, MAP2K3, SERPINB9, URB2, PPARD, WDR5, MAP4, PPP1R14B, SRRD, SUMO1, TSLP, SNX13, PFAS, COA7, SRF, ZNF100, GNL3, DNAJC11, ZDHHC20, SMARCA4, PIGW, ZFHX4, ZNF613, INTS15, COPZ2, RAB8A, C11orf24, ORM1, MGAT4A, RPL7L1, TP53INP2, UBE2G2, TMBIM4, DEFB121, ACTL6A, AIMP2, GCGR, RRP12, XDH, DDX20, PANX1, CDKN1A, CHCHD3, EPHX4, TIPIN, MAPKAPK3, PHLDA1, PNO1, ABCE1, CRYAB, ERI1, ZNF85, ABCA5, NETO2, TEX10, DDX49, STK40, DRC9, PKDCC, IDH3B, NTM, CCDC59, VPS4A, YPEL3, KATNAL2, SF3A3, CCT5, NCS1, CAP2, LMNA, CTNNAL1, NSFL1C, KIF12, EIF5AL1, TUBB1, NIFK, TTLL6, NUP160, SCFD2, NOP56, NEK3, NUP35, SPRED1, NDC1, IL18R1, HYCC1, EIF4A1, TMEM37, LAP3, KPNA4, NSMAF, HSP90AA1, RPA1, UBL4A, SRM, OR2M2, SLFN14, CRLF3, AIMP1, FHL2, TTF1, SNRPC, ACTR3C, STARD10, CWC25, NIP7, PRPF4, IQUB, TNC, RASSF8, LRP8, COQ3, MIF, ARAP3, OR5W2, RRS1, ST3GAL1, TSPAN13, GAR1, TPM4, WDR12, FARSB, TIMM50, DDX39A, SHISA2, CRYL1, FAM8A1, PTBP1, CAMK1, MSANTD3-TMEFF1, NUP188, IQCB1, STAG1, FLII, EXOSC10, UCK2, ATL3, FERMT2, IDUA, SNRPA, ADRM1, HMGN3, ADAMTS14, ELK3, LRRC59, ANXA1, UMPS, DDX23, KPNA7, PSMD3, UTP14A, MRTO4, PTX3, BMPR1B, CCDC134, SHROOM4, USP31, CCT7, PSME3, RAD23A, ECHDC3, HNRNPH1, TAP2, SRSF1, FLNC, CCND1, WEE1, STAT5A, AK3, TGS1, GGT7, RNF125, TTC4, OR10T2, GPATCH4, TFPI2, NELFB, TRIP4, HRH1, BCL2L1, SLC35F2, HMOX1, AADACL4, EMD, SLC26A8, EPHB2, HEATR1, ATP2C2, PRPF38A, DDX19A, MRPL9, SLC52A2, SCAMP3, PNP, NOP58, ATG101, TRMT1, RALGPS1, ANKRD23, MAP4K4, ACTR5, CDK4, PDE3A, TMEM117, GNA14, TUBA1C, NOP9, SNRNP40, NOL6, SVEP1, DHX38, FGF7, RIOK1, THOC5, DDX21, NUP107, CCT6A, NAA15, ST7L, CCDC124, EIF3J, FSAF1, HAUS6, HAT1, IFI27L1, UTP15, MRPS28, KITLG, DCPS, TIMM13, RPF1, NAV3, IRAK1BP1, CEBPZ, CASC3, RNF168, PHACTR1, PCSK7, SEH1L, ALG3, VCL, PUS7, APEX1, LTV1, IPO5, SGSM2, DKC1, ABCC8, MALL, ARSJ, MYOCD, TXNIP, EIF6, TEAD4, PLA2G12A, RBM22, DHX34, URB1, FERMT1, FBXO25, CAD, ZNF143, PRMT5, ACSL5, PHPT1, NSDHL, NOB1, NEU3, TCP11L2, TRA2B, TOMM40, PTPRO, PSMD14, ENTREP2, SHQ1

Column: 12902_2026_2466_MOESM7_ESM.xlsx-black-modgene-Unnamed_1
Genes (183): UBE2H, TOM1L1, ZFPL1, ITGA11, SP6, TC2N, KCNS3, PCOLCE2, TCEAL1, ZNF704, TXNDC15, TNFRSF12A, OMD, LTBP1, PCGF5, PRKG1, PID1, DMKN, GSTO2, SYNE1, ITGB1BP2, BAMBI, ITGB5, HSPB8, DKK3, COL4A3, PGM1, SPECC1, PTPN3, DNER, MRAP2, SNRPN, MTUS2, DCLK2, C14orf132, ART4, SNURF, FRAS1, COL4A4, CHSY3, MEGF6, DOK7, DNAJA4, ZEB1, PROM1, FIBIN, RIPK4, ENPP1, MYOZ2, RBBP4, DBNDD2, ANO1, GSG1L, MPP7, CASP7, PKD2, SLC25A4, GRIA2, CHAC1, GRIA1, CDH13, IL31RA, MYL10, MASP1, LIN7A, ZAR1L, PDLIM3, LOXL1, WWP2, SPRYD3, NPR1, DEPTOR, SYNJ2, SOX8, MYH10, DUSP26, GPC4, ITGAV, MSC, PEA15, ERBB4, KRT7, EFEMP1, BCL2, HMCN1, NALCN, OGN, CST6, ZEB2, LTBP2, KLHL30, RNF11, STMN2, SLC30A3, SMPX, KRT86, DBNDD1, NT5DC3, GAS6, MICAL2, ITGBL1, FNDC5, HABP4, SLC10A4, FBLN5, MYOCD, MMP23B, PTGIS, GALNT2, ARHGEF9, CUX2, AMOT, RAMP1, EHD3, TRIM36, MYEF2, COL21A1, HSPB7, ATRNL1, LMF1, ECHDC3, S100A6, FRK, ARHGEF26, ENPP6, APLP1, AP3M2, SHC4, SNX25, CDC50B, GMPR, TCEAL5, CALM1, ACTR1B, SHROOM3, MYO1D, IGFBP2, TMEM130, GALK2, LRRC17, NRK, FAM180A, ZBTB47, SLC16A8, ANTXR1, RAB17, MSH2, SPATA9, CCDC42, EPS8L2, MYO18B, KANK1, ZNF365, MPPED2, PDGFD, MYLK4, TCEAL6, NTF3, CNTN3, MYLIP, TMEM132B, TMEM14A, ZNF821, ST6GAL2, PLXNA4, TMEM47, METAP1, KRT83, KCNJ15, GGN, PLS3, TCEAL4, RTN1, CLASP2, TRIM24, RNF115, ATP10A, ANKRD6, NANOS1, NHS, FCHSD2, ADRA1B, CPNE4

Column: 12902_2026_2466_MOESM10_ESM.xlsx-purple-modgene-Unnamed_1
Genes (104): LAMA3, CDRT15L2, ENTPD2, C4orf50, CHD5, CXorf49B, WDR64, CSH1, SYT2, IL38, SLC27A1, PLA2G2C, INHBC, MAML3, BSX, MYL11, MS4A18, CYP11A1, UCN3, TSNARE1, DRD5, OR2C1, RNASE7, XCR1, KCNN2, JAKMIP3, SPACA1, DEFB128, ST8SIA5, PRODH, OTOG, TMEM89, CASS4, A1CF, TONSL, MECR, TP53AIP1, INTS5, NEBL, SPRR2D, GNG13, MMP28, SLC22A11, RASGEF1C, NAA11, FIZ1, LHX1, CCL15, CYP11B1, APOA1, SLC4A1, FOXA3, CRYBA2, TAF1L, GRM6, OR2A42, LCE3E, SERPINA10, SUN5, MUC5B, RBFOX1, KIRREL3, LMX1B, HCRT, KCNMB3, KCNE1, CSAG1, ST18, GLYAT, RAP1GAP2, ENHO, SACK1F, LRRC55, PHF21B, DLK1, CACHD1, ROGDI, C2orf72, NUDT8, MST1, BPIFC, SNTG1, SH3RF2, TMPRSS13, IGLON5, DPP6, PRRG3, CAMSAP3, SH2D4B, DUOXA1, ADAMTS15, KRT78, NMS, UPK3A, KRT25, MMACHC, FKBP4, TCF23, GRIP1, VSTM2A, GATA4, FAAH2, PIRT, ODAM

Column: 12902_2026_2466_MOESM11_ESM.xlsx-midnightblue-modgene-Unnamed_1
Genes (201): INHBA, NT5E, HAS2, GGT5, RAI14, FHOD1, SFRP4, DIO2, BNC2, NRP2, PAPPA, FERMT3, FMO3, ANO1, LTBP1, KCNE4, MILR1, SLC2A3, MGP, WIPF1, ZFPM2, JARID2, GPR183, SEMA3A, EFNB1, PRRX1, GYPE, FBLN5, PDGFRA, SH2B3, SPHK1, RASD2, RUNX1, PTGIS, GLOD5, PLIN2, GFPT2, CXCL9, TGFB3, RAB34, C11orf96, A2M, PDE1A, SPRY1, AHNAK2, COL14A1, IL11, PTGS2, ZEB2, EDNRB, IFI16, SAMSN1, CCL21, SPAG16, HOXB2, TBX2, SCARA3, DCN, MMP10, RSPO3, SEPSECS, AXL, MSRB3, C7, SLC16A6, IRAK3, IL33, PODXL, SH3BP5, CD48, IL33R, SPRY2, BHMT2, SLC24A3, NPR3, MOXD1, IKBKG, CH25H, RND3, MFAP4, CD86, STC1, LMCD1, OBP2B, ABI3BP, CRISPLD2, GPC3, PMP22, ZNF334, PTPRE, EMP1, BMX, IGFBP6, HOXA5, FCGR3A, GAS7, LHFPL2, CTSC, IGFBP4, CTSL, SERPINE1, ATP1B3, ANTXR2, PTGER2, FAM180A, THBS4, SLIT2, TIMP3, ITGBL1, TBX3, SMOX, JAK1, GPR68, CHRDL1, PI15, ADAMTS3, ARSI, RASA3, DUSP6, PDPN, PRELP, EMP3, DPT, SPON1, MMP1, PRDM1, LIMS1, BASP1, NBL1, TNFRSF10D, SASH1, SLC9B2, LAYN, LAMA2, NR4A3, SMIM3, SOCS2, PLEKHO1, APOD, SFRP1, JUNB, IL36R, SLC10A6, CLMP, BMP6, THBS1, LPL, CPED1, CHSY1, SULT1A1, DLL1, GRAMD4, IL24, CDK17, HEMGN, NR4A2, HPGDS, FGF2, SPRY4, NHLRC3, CSGALNACT2, SRGN, KCNJ1, OGN, TOM1L1, ZNF521, ABCA6, MRAS, GNG11, CLEC2B, IL6, ITPKB, SLC2A14, SNAI1, CEP57, HOXA4, KIT, OR10H1, THBS2, SERPINF1, SLC16A1, KLF9, ADTRP, XK, FHL5, PLAUR, PITPNC1, SCN7A, NMUR2, FBLN1, EMILIN1, SMOC2, HGF, NR4A1, OLFML3, ABCA8, MEDAG, IL1R1, DCLK1, ITPRIP, PDLIM4

Column: 12902_2026_2466_MOESM14_ESM.xlsx-candi-Unnamed_1
Genes (21): ABCA8, APOD, MFAP4, GPC3, GALNT5, MMP1, IL1RN, DPT, SRGN, C7, TNC, FGF2, KYNU, ACSL5, SPON1, DCN, TMEM37, DHRS9, ADAM28, TFPI2, OGN

Column: 12902_2026_2466_MOESM15_ESM.xlsx-grey60-modgene-Unnamed_1
Genes (145): MX2, FOLR1, MST1R, SLC22A9, SLC30A10, FRMD3, VIL1, OTC, MTMR11, CCL14, PLS1, MUC5B, HPGD, STYK1, HS3ST1, IYD, SULT2B1, GSDMB, SDC1, SDCBP2, TRIM14, BST2, MISP, OAS1, ACE2, XAF1, MX1, ANKS4B, APOL1, CDH17, LY6E, CDHR2, SLC13A2, F5, TFF1, IFIT3, OR2L2, CRISP3, CHST4, TMEM171, CYP2C18, EPS8, POU2AF2, BMP4, C19orf33, FXYD3, CYP4F3, SLC2A1, C1orf116, TLR6, IFI44L, HTR1D, OAS3, MYO1A, VILL, KLF5, CYP4F2, ERN2, IFI27, CLRN3, CYP4F11, APOBEC1, SLPI, GALE, CYP2C19, KCNN4, DDX60, CXCL10, CORO2A, NHERF4, CEACAM5, FAM3D, SH3RF2, CD55, TCN1, TSPAN1, CXCL11, UNC93B1, WNT7A, AGMO, RAPGEFL1, GPRC5A, SFN, TFF2, MPZL2, ISG20, CALML4, SLC1A1, SLC67A1, SULT1C4, TRIM54, CEACAM8, DOK5, AREG, SFTA2, ANXA13, RAC2, HSD11B2, B3GNT3, ADH6, AR, BCAS1, KLK11, BTNL8, TMEM45B, CYP4F12, B4GALT4, FER1L6, CYP2B6, EPS8L1, LGALS4, IL1RN, ABCB1, ALDH3A1, MYO7B, CDHR5, CLIC5, ALOX5, EPS8L3, AGR3, GCLM, BCAR3, ASS1, DHRS9, SLC16A4, EREG, AVPI1, OAS2, TFRC, CEACAM6, IFIT2, MGLL, FGF19, ADAM28, OASL, MAL2, IFNA14, AGR2, KYNU, DKK1, MSLN, GALNT5, SPRR3, RELN, CNR1

Column: 12902_2026_2466_MOESM18_ESM.xlsx-magenta-modgene-Unnamed_1
Genes (127): TAAR5, AFMID, HR, NRSN2, CDCP2, UBL4A, TFF1, CDC14C, PIPOX, OR2M7, WNT10B, PDE9A, WDR93, MPZ, MUC6, CEP85, GPR88, FTMT, SLC34A3, SSTR3, LYZL1, KCNQ4, SPRR1A, SCN3A, GDF7, KRT8, F8, EVPLL, KIRREL2, PCDHA5, PRLHR, ITSN2, DPYSL4, ZSCAN2, HYAL4, AQP5, SLC17A7, FIGNL2, EVPL, FAM131C, MON1B, AKT1S1, SYT3, SSX2, OR4K14, TPO, ERCC6L, OR2B2, SIRAL2, GPR119, TMEM63B, TOMM20L, PRM2, MAGEA6, ZNF157, OR1K1, DUSP15, TFR2, FAM151A, LETM1, TOR2A, ADM2, C11orf42, FAM178B, HMCN2, KCNK15, SPRN, LRRIQ3, SLC9A4, DAB1, GBP6, GSX1, SIX3, CIMAP1D, OR2A2, CYP17A1, POLR2J2, LDHAL6A, ANGPT4, PITX3, ZNF2, ZNF843, DMRT1, MUC2, COX6B2, JRK, ANKRD13B, KLRG2, P2RY10, FIBCD1, S100A5, MTCH1, GBGT1, SHANK2, GAST, ZNF496, FGFR4, CHST6, BCAS4, KRTAP4-11, ESYT3, BEST2, MMP17, PAX4, LTB4R2, KRTAP2-1, SPACDR, SP8, CERS3, BEST3, UTF1, TTLL8, OTOS, HDGFL1, SLC22A23, ZNF385C, ACBD7, TSSK6, FOXI3, BHLHA15, FRMPD3, ATP10B, ATXN7L2, ARHGAP40, IAPP, DYTN, ZNF713

Column: 12902_2026_2466_MOESM22_ESM.xlsx-DEG_sig_GSE38642-Supplementary_Table_1_DEG_sig_GSE38642
Genes (183): GLP1R, CHST4, FGF19, FFAR4, PTX3, SLC1A1, SCD, CASR, GLIPR1, DCN, SLIT2, CLGN, HGF, APOD, GLRA1, RELN, CYTIP, PLA2G7, MMRN1, PCP4, SERPINF1, IL24, DDX25, TAGLN3, TFF2, KCNJ16, CFH, RASGRP1, TMED6, SLC17A6, PGA3, IL1R1, PPM1E, NT5E, CAPN13, MFAP4, NABP1, IL7R, LAMC2, PLA1A, HADH, ENPEP, CHST9, CXCL5, SLC2A2, HEPACAM2, CRISP3, CUZD1, GPRASP1, CHL1, CXCL12, SYT14, GNAO1, ANXA3, CEMIP, AADAC, FGF2, IL1RN, CELA3B, EREG, DOK5, ROBO2, IL22RA1, PLCB4, PLCXD3, MALL, TFPI2, MMP1, KCNK16, ABCA8, PLAU, FERMT1, RBP4, CCL22, REG3G, DHRS9, SORL1, MEDAG, GJD2, STXBP5L, FGFBP1, GJA1, ELAVL4, PTPRN, KYNU, CLMP, VWDE, OGN, ARG2, PPP1R1A, BPIFC, SYT13, DPT, NAP1L3, TAC1, MMP12, PTGS2, ANO5, G6PC2, NR0B1, SPON1, MET, SLC16A4, FAM3D, GPC3, IL6, GFPT2, GALNT5, SPAG6, CDH18, INHBA, SEMA3A, MCF2L2, TNC, PFKFB2, CYP2C18, PIGR, SLC4A10, KLHL41, TMEM63C, GLT8D2, ATRNL1, ATP8A1, LRRTM3, CYP4F11, MMP3, AREG, SFRP4, PNLIPRP1, CYP4F3, EDN3, GABRG2, PTGES, IL33R, SCGN, RRAGD, TMPRSS3, A2M, TNFRSF10A, F5, KIF5C, IL33, FAM47E, ENTPD3, CLPS, PLAT, NPTX2, CNIH2, THBS2, SLC4A8, CELA3A, VAT1L, LGALS4, ABCC8, TMEM37, VNN1, EDNRB, PDGFRA, TGFA, ADAM28, CEACAM7, TFF1, SMOC2, SRGN, SLC22A3, C7, MMP10, DHRS2, IDO1, SVOP, GBP3, FUT2, IL1R2, ACSL5, SERPINB7, ADAMTS9, BDKRB1, SMAD9, GP2, FGF7, CEACAM6, ATP2A3, PTPRC

Column: 12902_2026_2466_MOESM23_ESM.xlsx-brown-modgene-Unnamed_1
Genes (570): SLC25A16, LMBR1L, GSG1, NUCB2, TAF9, LSM1, UBE2O, MAP2K7, POMT2, CEP164, UGT2B7, GZF1, RGL3, ILDR1, ASPRV1, L3MBTL1, STARD13, TRIM56, TMEM80, UFM1, KIAA0753, DDX21, NFATC1, ZNF512B, PICK1, TNC, CPSF7, NPFF, ZNF526, PLA2G6, APIP, CUL9, YY2, GABBR1, CHCHD3, NEIL1, SAAL1, ADAMTS13, NUDT15, UNK, CASP10, ATL3, DNAL1, MOK, NEK3, TNK2, NUDT21, PIGL, HSPA13, CLASRP, SRFBP1, ZNF500, WDR90, TRIM28, NXF1, GON4L, COX7B, ZNF169, MCM7, FAM156B, FGFR1OP2, SMPD4, SPSB3, USP48, ANKRD1, FBXO22, TOMM22, SREK1IP1, RXRB, PGM2L1, VPS28, CDK10, PUS3, LLPH, CDC25B, HSD17B12, GYS1, KRABD2, RNF207, YEATS4, ZXDC, RFK, ZNF593, THBS3, NBPF11, OSBPL7, PTP4A1, ZBTB40, ZNF28, WDR6, SLC7A1, AKAP9, ZCWPW1, HINT1, TXNDC9, KCNT1, DTNBP1, SLC19A3, UNKL, TCF3, GET4, ODF2L, SYT15, TMLHE, ZNF692, PRP4K, RAD52, LUC7L, APBB3, LHFPL1, HIP1, SLC35E2B, EEF1B2, TMEM126A, PEAK1, TMEM45A, RHOT2, POLR2A, TIPRL, CC2D1A, PIGZ, NUTF2, INPP5E, ZNF585B, AMD1, PDE12, CHTF18, MDK, ANKRD23, SRSF6, RNASEH1, TIPE1, ADSL, MRPS17, ZNF235, PYGO2, VAMP7, MNT, POLL, EMG1, ZNF575, NTPCR, NRN1L, LAT, RPF2, LAT2, PAICS, ANKRD36, ADAMTS3, MRPL22, UGT2B11, ATP11C, AMT, STX16, BBS2, SEMA5B, COX5B, TRIM66, VPS29, TIMM8A, PBX2, CTNS, ZNF573, MRPS23, SIN3B, PPA1, DND1, UCHL3, RAB27A, MRPS2, MRPS14, CDK5RAP3, EEF2K, RAB5A, RRS1, NEURL4, PRR12, MLLT1, MKNK2, UBN2, ZBED5, PPIAL4G, PLEKHG2, DDX27, TRMT2B, WTAP, NAA38, MTA1, BMS1, TAF15, KRABD3, MND1, PYROXD2, EIF2S2, DCUN1D5, SSX2IP, ACAD11, EIF3J, SLC25A46, GSDMB, NBPF10, NBPF14, ARF4, COG7, LZTR1, CAPZA2, MUTYH, GFPT1, GNAL, CPNE8, ARMC5, NDUFB1, MBD6, RASA4, POLR1D, ZNF445, BIVM, CENPP, TPPP3, CDK9, ME3, SPCS2, RBM43, ZNF182, ZNF324, PPP2R3B, TADA2A, PGGT1B, MUS81, CCR6, HNRNPAB, TRMT6, SLC23A3, ABCA9, SKIC2, NT5C, TIMM23, MAN2A1, PHTF2, TRRAP, MED7, SLC2A11, HAUS5, NDUFAF4, RPL22L1, SEC24A, CETN3, MYO1C, AZIN1, ZNF75A, ZNF226, EXOG, PET117, WSB1, CALU, MRGPRX2, ATP6V1E1, ZNF177, POGLUT1, CREB3L4, TUBD1, ALG13, SFI1, SLFN5, TNFRSF25, DNMT3B, STAM2, SEC61G, PILRB, IKBKB, EBLN2, PGAM5, MRPS16, VHL, TMEM217, PRRC2B, ZBTB35, MRPS15, NOL3, CLCN6, POMP, NOP16, CFAP68, UBA7, TRIM52, CABP5, GOLGA6L10, NIP7, SRRM2, MRPL13, BTF3L4, CATSPER2, PRKRIP1, BRD2, FBXL20, USP6, AGPAT1, HIGD1A, NPL, DROSHA, AMY1C, SRSF5, ZFAND2A, MAN2C1, UBE2W, OGT, GJD4, FAM156A, C8orf44-SGK3, MZF1, RARRES1, ZNF224, GNPNAT1, ZFP62, C1D, MAU2, GLRX3, ZNF234, VCF2, INTS1, PDIA3, ZNF696, MED10, YPEL3, KRR1, RIT1, ATG2A, RAB4A, RNF180, CDK13, ABTB1, PML, CCDC69, SNRPA1, BANF1, SPG7, D2HGDH, CPSF4, CXXC1, MICALL2, ZNF264, ZNF248, HMGN4, BRF1, NDUFA10, PSMD10, SMG1, MDM4, ACSL3, SRSF7, SYMPK, RABL2B, SEC31B, MTF2, TRIM41, DMTF1, BMP8B, MORN2, MSL1, ZNF768, IMP4, BCCIP, RGL2, POMT1, MYO18A, OCIAD2, LCAT, ASRGL1, IFT172, ADI1, TRIM50, SLC26A6, ELOVL6, GOLGA6L9, LDHA, RBM5, HSPE1, EEF1E1, CCNL2, DPM1, KRTAP10-1, C1orf35, POLG2, LRRC56, ALPK1, RIMOC1, ZNF337, MAPK8IP3, PIGG, ZNF605, GIT1, EGFL8, MATCAP1, ARMC10, ZNF862, CROCC, ABLIM2, SDR39U1, DNAJB9, SNAPC4, ANKS3, AGRN, TBCD, ZNF160, OGG1, ALG14, RBM10, HEMK1, SEC24D, RABGAP1, ACBD3, SLC25A29, PSMA2, INO80E, PRSS53, TOMM5, ARMCX3, WDR59, PPP1R3E, A2M, CTDSP2, PHKA2, DLST, PLA2G4A, TUBGCP6, CYCS, CBFA2T2, ZNF763, PI4KA, ZNF260, TMEM39B, CLK3, LSS, ZNF266, TDRD6, TJAP1, EXTL3, CELF6, PCGF6, OMA1, MAPK6, LENG9, KRI1, CHKB, OR10G2, ACAP3, FASTK, NKAPL, ARFGAP2, CEP68, EEIG1, MYNN, OTC, TMEM40, FDPS, RBCK1, TTC5, EFHC1, ATG4B, MAK16, POLM, PI4KB, LPIN3, CBFA2T3, MEF2B, CHCHD4, JMJD7-PLA2G4B, AMZ1, POLR3G, RRP8, KLHL2, DCP1B, RUFY2, MZT1, SFPQ, TAF1C, COMMD10, RAB24, KLF17, SHROOM4, PFDN2, MXD4, PPWD1, WDR3, PIN4, MRPL36, NBPF1, RPS19BP1, CHPT1, KDSR, ADAMTS10, SGSM2, PLCD4, TM9SF3, FBXO46, ZNF346, NCBP2, DNASE1L3, BTBD10, VAPA, MED15, FAM193B, HDAC6, PPTC7, UCK2, ANKRD45, TBX19, SNRPG, ZNF799, TSLIG3C, ANKZF1, RIN1, CTDSP1, EIF4E, HEXIM2, ACADVL, ARPC4-TTLL3, CNNM3, AGPS, RGS11, C2orf69, DNAJB2, BBS5, USP42, MAVS, ZNF133, HSPD1, EXOSC6, NDUFA6, KAT2A, SLC39A6, GDPD3, SPDYE2, FANCL, TSHZ1, RAI1, PNO1, WDR36, COX17, DLAT, TWF1, NHLH2, ZC3H15, GOLT1B, TMEM120B, CRTC1, GCLM, RANBP10, SEC14L4, FAN1, ANGEL2, ITFG2, SERP1, PARP2, GOLGA5, CDK11A, MLLT6, SCAMP1, ACCS, PPP1R14B, SLC43A1, OVGP1, UGT2B10, CBX3, ZNF302, TPRKB, LMF2, INVS, VTA1, CLSTN1

Column: 12902_2026_2466_MOESM30_ESM.xlsx-blue-modgene-Unnamed_1
Genes (1218): UBQLNL, TRAPPC5, LRRC24, SEC13, TIAM2, CNNM2, SEMA7A, PIP4K2B, POLR1B, SHQ1, FILIP1L, NPR2, ITIH4, HAPLN3, HS2ST1, ARHGEF25, LTBP3, CD99L2, PSMC4, GLRX, OSTM1, MOCS1, ATIC, C5orf22, COL13A1, C2CD2, COPB1, ALPK3, RAI2, B3GNT9, SLC50A1, SLC25A15, FBXO42, XPOT, PYGM, EPN2, CDK4, ARHGEF17, SELENBP1, ZNF471, SERHL2, EPHX2, SLC26A2, NPM3, KIF3A, INPP5A, KLHL7, SMAD9, ERBB2, RAB9B, ZNF540, IKZF2, MGP, FEN1, TMEM167B, LZTS2, ITGA3, ESYT2, CINP, VPS13B, NR2F2, NTN1, CEACAM20, PCYT1A, CCDC146, TSFM, TESK1, GNRH1, NAPEPLD, ID4, UCHL1, SLC24A3, WTIP, DVL3, ELMOD2, ERCC4, POLE3, LYRM2, SMO, FHOD3, MCAM, THRA, NCALD, KCTD16, UBE2L3, SENP7, CAP2, TBC1D17, BOLA3, CX3CL1, RMP24, KIF7, NTRK3, TMEM200B, BROX, SMARCA1, ARHGEF10, SORBS2, PCDH7, ATP6V1D, GABRE, SOST, SH3BGR, FGF13, SUN1, DPH5, ADCY6, ZBTB16, PSMC2, BTBD9, EZH1, NCAPH2, FAM199X, FBLN2, SAR1A, SLC35B1, ECM2, MGAT2, ZNF251, PLEKHG3, POLD3, DMPK, G3BP1, OFD1, LYPLA1, SGCA, LRIG1, NDRG2, PIP5K1C, IKBIP, EHBP1L1, YIPF5, APOB, KLF12, GTF2A2, ARMCX4, CRY2, IL11RA, RHBDF1, COX5A, MRPS12, CHUK, UBFD1, SLC10A7, SLC41A3, PPP3CB, GPRASP1, LONRF2, NAV2, NPTX2, CD151, MRPL15, IGSF8, PLCD3, PHF6, PDLIM7, VCL, PSMB3, SSPN, TMEM167A, AIMP2, DAB2IP, FAM86B2, VDAC1, TRAPPC2, PSMA4, TMEM158, TNPO2, FAM161A, GP1BB, ARMCX2, DCTPP1, SH3GLB2, ASGR1, TRNP1, MEF2A, CACNB3, BACH2, SETD1B, NANP, WDR48, QKI, CSRP2, SPECC1L, ADHFE1, ECT2, CSRP1, FIGN, ITGAE, ENDOD1, ZMYND19, GULP1, ADAMTSL3, FOXC1, CNPY2, SPSB1, FNIP2, FKBP1A, ZNF608, KLHDC9, RECK, PPP2R2B, ZNHIT2, GARNL3, RFTN2, ARL2, KDM3B, RGPD5, CENPW, LRRC27, NDUFA8, PDZRN4, SVIL, SLC4A7, CCDC81, ZNF662, G2E3, EBF1, TIPIN, PMEPA1, HSBP1, ZKSCAN2, DACT3, RBM19, ZNF630, ZDHHC11, GTF3C6, LRP5, TRPC1, XPR1, TNRC6B, DMD, NME2, PRADC1, TIMM8B, PDK2, SLC25A5, HOXA2, ACOX2, TOPBP1, GMPPB, MAP2, FBXO5, NOS1AP, PPFIA2, SCARF2, ABCB6, HSPA2, SH3D19, ACAN, SMAD6, PTOV1, NBPF3, COBLL1, YY1AP1, PYGO1, DCPS, AMOTL2, TMEM98, POFUT4, GGCT, MRPL17, ACACB, LMO3, ANO3, DHX35, ING5, CAPN5, IL17RE, RALGPS1, PLA2R1, DDR1, AAGAB, ACLY, ACTN4, EXOSC4, ENTREP1, DNAH14, ETFA, TJP3, CSTF3, GMNN, FXYD1, CKMT2, TFB2M, DOK5, MLST8, SLC16A4, LAMB2, RBX1, VPS37D, TOP1, TOMM34, OSBPL5, CHAC2, KIDINS220, NPAS3, ZNF784, UFSP1, SLC25A23, RAN, SURF4, TSPAN17, DCLRE1B, WDR12, LGALSL, ZDHHC13, ARHGEF37, INMT, DPYSL3, NXPH3, P2RY2, ATG2B, ITPR1, SIGMAR1, CLNS1A, SDF2L1, MDGA1, CBX7, TXN, EHD4, UCN2, NRCAM, IP6K2, CYP4X1, HNRNPF, POLR2C, PHLPP1, IGF2BP2, CFHR3, CDC7, ETNK2, LTBP4, AIG1, GEM, HAUS2, PPAT, DDAH2, PCDHB14, PLXNB1, NMNAT3, SSR4, PPP1R12B, PABPC5, FLNA, LRRN3, SRSF9, PAK2, NRBP2, NFATC4, TSHZ3, AURKAIP1, BAHCC1, SLC25A42, CRISPLD1, PRRC1, COPZ2, RERGL, FAM91A1, IGFBP5, SCCPDH, BAZ1A, RAB11FIP3, CNTNAP1, HSP90AA1, SALL2, ALDH5A1, MYL9, MUSTN1, RAB8B, XPC, HIRIP3, SLC25A27, GTF2E2, EARS2, TRIM39, CRELD1, CLIP3, AGT, LINGO4, ADCY9, CWC15, FOXK1, RUSC2, PLEKHH3, CIMIP2B, GOT1, SOAT2, MPHOSPH8, DENND2C, ADH1C, DLG3, SNX33, EDA, PPCS, PCDHGA2, TMEM177, PTPDC1, TIMM17A, DNAJB5, DTX3, RASGRP2, MRPL23, MCTS1, ZNF33B, TLN1, PKD1, RBPMS, SYPL2, SLC39A10, PLCB3, SGCE, KIAA1671, ZFYVE21, MYO15A, LSM6, ULK1, ZNF791, INPP4B, TOR1AIP1, AP4M1, ADK, PTPRU, TCEA3, DOK4, KCNA6, PCDHB9, PCBP4, THUMPD3, UBOX5, SSBP2, BCORL1, HSP90B1, SRP19, MIPEP, EEF2, ZNF287, VASN, ZNF181, FRZB, MICAL3, ALS2CL, PHF2, UBE3C, TGIF1, MTHFS, TRIM45, GABPB2, NACAD, SPTAN1, TPM1, SFTPD, C5, ALDH1L1, SEC11C, ADRA2C, CDC123, DACT1, HYOU1, COL6A2, SMTN, SYNPO2, CCDC167, PNP, MFAP3, EFS, CSRNP3, PHLDB3, FYCO1, LRRC59, CDKN3, CTDSPL, HSPB2, ZNF83, ZNF512, GEMIN6, MYADM, ECHDC1, CYB5R4, SLC22A17, BTBD7, PHF21A, ST3GAL3, TPPP, GOLGA2, NME1, C3orf18, NR3C1, SH3GLB1, KRTAP1-3, CENPO, ZNF362, SYNPO, CENPL, CCDC3, ADH1B, NANS, METTL1, C1orf226, ATP2B4, APP, BTBD8, ZC3H6, P2RX2, ARHGAP44, L2HGDH, CABYR, ALDOC, ARV1, SLC27A3, TMED4, MLLT11, MFGE8, SLC38A5, PARM1, NOL6, AMIGO1, PTRH1, PDE1B, LRP11, PDLIM5, GLT8D2, CLCN2, DAAM2, ECE2, SORBS3, MYLK, DPH3, USP5, RAB40C, PTK2, GAMT, MAPRE1, UBE2D1, LRP6, PRDM16, RYR2, PLAC9, ZNF347, GLS, PTH1R, OSBPL2, ASXL3, RPTOR, SUSD2, TMEM165, TGFBR1, MFAP4, PELI3, PRDX4, COL4A6, RNF6, BMPR1A, PROS1, CNN1, TULP3, TIMM10, IRX5, ELN, C2orf68, ANTXR2, TSPYL4, C9orf72, YAP1, ISCU, ALDH6A1, PTPRS, JPH2, TOX, PURA, PIK3R1, TMEM141, PRSS16, NKIRAS2, CCBE1, LRRC20, EID2B, GOLGA8F, SNX31, PBX1, RCC1, FZD8, PLN, PHF12, RYR1, CDA, OXSM, KIFC3, PRELP, USP20, MEF2D, SYP, KLHDC1, CNIH4, MAP3K2, GNB3, TMX1, SERPINE2, NPNT, ARHGAP4, CSE1L, NDUFAF1, FMOD, RABGGTB, MAL, DRC4, KIFAP3, CBX6, TTLL7, OTUD3, RABGAP1L, MRPL35, RRAS, ZNF425, PLCD1, IDH3A, ACTR3, CYBRD1, SORT1, BCAS3, GPRASP2, ITGA10, CXCL6, MPV17L2, IL1RAP, LPIN1, TMED3, SYT11, NDUFB3, AKAP1, NDUFV3, MRPL12, PAX1, HPRT1, AASS, ABCA5, PTPN13, TACO1, SEC22B, NDUFB2, LIMS1, FRY, USP11, TRIP10, C17orf100, ZNF511, WNT5A, ZSCAN18, COL8A1, PARD6G, PRPF6, ELL3, GTF2H3, SEC31A, C1orf198, TMEM38A, RCOR3, SOD3, GPR20, RNASEH2C, CHEK2, SGK2, HSPH1, STARD3NL, C11orf96, PRDM8, SLIT3, PRDM6, CACYBP, NLGN4X, AQP1, BOLA2B, PTCH1, MYH7B, RAB40B, NAP1L3, CNKSR3, HOXA3, BZW1, FHL1, CYP2B6, SCN9A, ZNF444, MYOM1, EDARADD, CLTCL1, TNRC6A, UQCR11, SPEG, TPM2, SAR1B, GRPEL1, MRPL14, DEXI, BACE1, CA5B, ZNF441, C1orf53, ITGA7, AGPAT5, PRPS2, SMOX, CCDC102A, REEP2, PTRH2, KDELR2, RPL26L1, AKAP8L, PER3, CACNB2, FLYWCH1, NUP37, IGFBP7, TNS1, EIF4A1, IL18R1, SCFD2, MOB3B, MAP9, SUPT3H, CDHR4, DMP1, UTP18, FAM149A, CAND2, SSH3, CEP41, TOB2, ZBTB4, LDOC1, PSMA5, HEMK2, MRPL10, MPDZ, KBTBD3, NAT2, SLC44A2, PDCD2, PFAS, ZNF397, EXD3, PGM3, NET1, NMT2, UTP3, PIGW, HCCS, MPHOSPH6, ZNF703, LUC7L2, PPIB, MOB2, LRP4, MYOZ3, VEPH1, RERE, AHNAK2, NRIP1, DRC11, MPL, DPCD, ZFTRAF1, APBB1, MAST2, FBLIM1, MYH11, CXCL5, AHDC1, REEP1, SLC20A2, DNAJC1, FGFR1, LMOD1, IFITM3, CYB5R3, POTEF, SS18L2, POU2F1, CREB3L2, COL4A5, ZNF577, ZER1, PPP1R13L, KLF8, HCFC1R1, BIRC2, RGS7BP, RPA3, MXRA8, DTD1, UQCRQ, CENPQ, POLR2D, TNXB, ADAM12, SORBS1, TMEM147, BAZ2A, TEAD3, PANX1, ZNF585A, GPC1, ZNF506, FUNDC1, MRTO4, SLC12A4, SRPRB, SAXO4, AFG3L2, SSC5D, SLIT2, DSCAML1, EIF2B3, SLC7A2, KANK2, XYLT1, GADL1, SMAGP, OSTC, ACTR2, XRCC4, ISYNA1, NRAS, PNPO, LRP8, BBX, PHLDA3, OLFML1, PRUNE2, EPDR1, PDGFRB, ATP6V1C2, CPAMD8, BET1, FBLN7, KIF20B, GTF2F2, UBA6, PSMA6, FHL5, LRRC32, CABIN1, INO80C, COX16, IGHMBP2, RERG, LRIG3, SIX5, EMP2, OPTN, SLMAP, GLTP, TSC2, ARHGAP21, IPMK, GTF2IRD2, SMUG1, ZNF345, DCHS1, NEK4, MEIG1, WLS, ALG5, LIMA1, KIAA1614, ARHGEF10L, ATN1, ZSWIM6, MSRB3, CTIF, HIF1A, GPRC5C, FAM117A, PLEKHB1, TMEM25, DIXDC1, GPR160, RPS2, GATA6, KCNA2, FEZ1, TMEM14B, VIPR2, TXNL4A, XPO5, DLG5, PAFAH1B1, DNAJA1, SNAP23, TFDP1, MTG1, FAM13B, GSTM2, NEXN, MUC1, PTPRF, TSC22D1, ADH1A, EPHB6, YWHAG, EFEMP2, ZC3H12B, DBF4, TANC1, RUNX1T1, EIF5AL1, HYI, MATN4, GSTO1, IQCK, RNASEH2B, FARP2, RALGPS2, GOLGA6C, PAM, POLB, E2F3, C1GALT1, EFCAB11, MKX, RCAN2, PTGIR, RBM18, DPT, NRXN2, GATC, ILK, PRSS35, FIBP, RAVER2, ARL3, RFT1, RGS5, INTU, FAM117B, PRR19, CSDC2, IL11, FERRY3, GLRX2, MARVELD1, CASC3, DHDDS, TMTC4, PCDHB11, LGR6, MRPL52, TLE3, PGM5, RARG, CPXM2, DNAJB11, SPDYE5, SCARA3, NFIB, SPARCL1, RPRD2, CTTN, DVL2, ASPN, KAZALD1, MRPS33, WFS1, SYNM, SLC36A4, ZNF697, BGN, ACADSB, SCN4A, RFX2, LRRC66, AIF1L, ZNF135, EMILIN1, GNL2, TAGLN, MYCBP, MAGI3, SRRM3, CISD2, ATP9A, VGLL4, ALDH1B1, PCDHGA12, DGCR2, FAM50B, CASKIN1, EFHD1, NOP10, FADS2, JAG1, TXNDC5, INHBA, PCDHGB1, TRO, PLEKHF1, PRRC2A, ROR1, AR, TOB1, PGM2, PDSS1, ERCC1, GRK4, CLEC3B, HEPH, GDNF, SLC6A16, KALRN, RDH5, ZSWIM5, ABCC4, SH2B1, LGI4, AUTS2, SERF2, TRIM7, FZD7, STX6, COL16A1, MAPKBP1, TRNAU1AP, SNX21, NOTCH3, COX10, ZNF124, METTL6, JAK2, CALCOCO1, ARHGAP6, SURF1, ADRM1, SMOC2, FBXL14, POU6F1, PBXIP1, SH2B2, CAMK2G, ZMAT1, HEY2, NEK9, LACTB2, PCMT1, ACADL, PLSCR1, SARM1, NFASC, HP1BP3, LDB3, TLCD1, RRP1, ATOH8, YKT6, ZNF19, PER2, PCYOX1, UBAP1L, TMSB15B, LRP10, CYP21A2, ITGA8, ZNF793, CYP2U1, NFIA, MIB2, HAAO, MANF, CCDC43, TBXA2R, RILPL1, RASL12, KCNA5, SUSD5, NFE2L1, MEMO1, FBXW5, TRMT61B, SGCB, CCDC15, HPX, PLEKHF2, AJUBA, PGR, HSPA4, SP1, RPLP0, MT1G, PDIA6, UBQLN1, PRRT2, TRPC6, SLC48A1, LIMS2, AHNAK, SSR2, THSD4, SNX1, GFM1, GTF2IRD2B, ASAP2, COPB2, SLC30A7, TMCO4, ENDOV, TMEM8B, SPCS3, KCNMB1, FLVCR1, C1QTNF1, CLU, TSPAN13, ARLN, PTGES2, PPP4C, TEN1, KRTAP10-8, GNG12, IGFBPL1, IKZF4, MAP1B, SHMT2, DZIP3, HDAC5, ZNF219, EVC, ENO1, DST, ELP3, HAUS1, DBT, HOOK2, STT3A, TRPV1, TRAF5, MDC1, WSB2, COL8A2, PACS1, ZNF518B, SNTA1, HLF, POPDC2, CSPG4, CDO1, MAMDC2, CTSF, UTP6, SLC4A5, GTF3A, TMEM208, TGFB1I1, STIP1, SETBP1, PSMD14, ATG12, PALLD, CCNYL1, ARHGAP1, HDAC9, ANGPT1, CBR3, GGT7, NUMA1, ATG4A, ADARB1, CALD1, MPP3, ANKH, NOP2, MYL2, SMARCD3, NDRG1, TUG1, HGD, PTPMT1, DIP2C, RFC2, GAL3ST1, SYNE2, CPE, C1QTNF7, OBSL1, WDR41, ZCCHC14, MYH9, SMARCC2, RAB11FIP5, POP1, CYTH3, KCNE2, ANKAR, ATPAF1, PPIL1, FAM120A, TCF7L1, GXYLT1, LXN, PRMT2, COL14A1, FZD1, TOM1L2, GLIS2, FAM184A, MAOB, GPD2, MUC20, CTF1, LIMCH1, RGN, PDE5A, CDC42EP1, ZMYM3, PCDHA3, NME3, NEK10, ARVCF, ITIH5, MOCOS
